Paper: PMC4957579
Source: Rummagene, which extracts columns of genes from supplementary tables. Genes are given as human symbols even where the study used another organism, and not in the table's order.

Column: v1.xml--Antigen
Genes (5): CD14 CD19 CD7 FCGR3B NCAM1
